Source: Rummagene, which extracts columns of genes from supplementary tables. Genes are given as human symbols even where the study used another organism, and not in the table's order.

Genes (36): ATAD2B, BAZ2B, BPTF, BRD2, BRD3, BRD4, BRDT, CREBBP, DPF1, DPF2, DPF3, EP300, HAT1, HDAC1, HDAC10, HDAC11, HDAC2, HDAC3, HDAC4, HDAC5, HDAC6, HDAC7, HDAC8, HDAC9, KAT2A, KAT2B, KAT6A, KAT6B, KAT7, KAT8, PBRM1, SIRT2, SMARCA2, SMARCA4, TAF1, YEATS4
Column: 13000_2024_1493_MOESM3_ESM.xlsx-Acetylation_gene-The_list_of_histone_acetylation-related_genes; 13000_2024_1493_MOESM4_ESM.xlsx-Supplementary_table_1-The_result_of_univariate_cox_regression_analysis_based_on_the_36_histone_acetylation_related_genes

Paper: PMC11378624
